Paper: PMC11245310
Source: Rummagene, which extracts columns of genes from supplementary tables. Genes are given as human symbols even where the study used another organism, and not in the table's order.

Column: elife-95397-supp2.xlsx-SH32-FRAGMENT1_geneID
Genes (6): ARHGEF7 OBSCN PRMT2 AMPH BIN1 ABL1

Column: elife-95397-supp2.xlsx-SH32-FRAGMENT2_geneID
Genes (152): HDGFL2 MRPS12 MICALL1 SMC5 TBC1D9B KDM2B PRRC2A TMEM237 PI4K2B KATNB1 BUD13 SPAST PRC1 MORF4L2 SMCHD1 POM121 PRRC2C EZH2 DENND1A MYBL2 KDM2A WEE1 MAP4K5 RPS6KA5 ARAP1 ARHGAP17 C1orf122 CAPRIN1 WDR33 WDR44 HIRIP3 DIDO1 ATAT1 LRRC41 RNF25 ITCH DNMT1 PTK2B ABL2 PPP1CC RBM15 RB1 CAST YAF2 AGAP2 TIPIN WIZ TBC1D10B CAMSAP1 SRRM1 C19orf47 G3BP2 RBM15B PRR12 NCKIPSD MUC5AC WAS ANKS1A ANLN HMGA1 TPX2 CEP170 PPP1R12A XRN2 ACAP1 PEX1 DNM2 SH3KBP1 ZNF280C MIDEAS DDX42 MDC1 IFRD2 GLCCI1 GAR1 KIF2C RASAL3 CASKIN2 WIPF1 ZC3H14 NOLC1 POM121C G3BP1 KIFC1 ZC3H13 RNPS1 SCML2 CC2D1A PPP1R10 CPSF7 RBM33 REEP4 PDCD6IP ATXN2 CD2AP MORC2 RUNX1 PAN3 PPP1R8 GPATCH8 MORF4L1 HNRNPK ZC4H2 PPP1CA CARMIL2 RSPRY1 FKBPL LUZP1 SYNJ2 CIZ1 RBBP6 PHACTR4 DCAF12 GTSE1 APBB1IP ZNF787 GAS2L1 PKMYT1 KHDRBS1 PDS5A MKI67 RAVER1 CDT1 SAMD1 LMNB1 CBL PRRC2B DMBT1 CDC27 MAP2K7 RBMX BIRC6 TTF2 PKN1 ESPL1 SYNJ1 TUBGCP2 SUB1 POLR1G NUP153 CENPT UNC119 PPP1CB IRF2BP1 LENG1 SRRM2 IQSEC1 RXRB ARHGAP45 SHKBP1 SBF1 RACGAP1

Column: elife-95397-supp3.xlsx-MotfConservation-Name
Genes (151): BUD13 CDC27 PDS5A RAVER1 SUB1 REEP4 CASKIN2 G3BP1 BIRC6 RB1 MORF4L2 RASAL3 SHKBP1 MYBL2 MRPS12 MORC2 C1orf122 PPP1CC TPX2 WDR33 SH3KBP1 DENND1A PHACTR4 PRR12 TIPIN PRRC2A NOLC1 HIRIP3 GAS2L1 SPAST NUP153 ZNF280C PPP1R12A CEP170 RBM33 TBC1D9B RBBP6 SCML2 RNPS1 DCAF12 KATNB1 RXRB DIDO1 ZC3H14 SMCHD1 ZC3H13 G3BP2 KDM2A CD2AP NCKIPSD ATXN2 ABL2 TBC1D10B LENG1 SBF1 SYNJ1 TMEM237 PRC1 WEE1 IQSEC1 WIPF1 YAF2 POM121 MUC5AC PPP1CB LUZP1 PRRC2C PPP1CA KIFC1 DNMT1 RUNX1 CAST RACGAP1 HNRNPK FKBPL POM121C ESPL1 ZC4H2 DDX42 WIZ ARAP1 LMNB1 IRF2BP1 IFRD2 HMGA1 GPATCH8 TUBGCP2 WAS SRRM2 CPSF7 CAPRIN1 PRRC2B CAMSAP1 MORF4L1 ARHGAP17 CC2D1A RNF25 MAP2K7 APBB1IP MICALL1 CARMIL2 MDC1 DMBT1 ZNF787 KDM2B KIF2C POLR1G PKMYT1 GLCCI1 CENPT RBMX SRRM1 SYNJ2 PTK2B RBM15 CBL TTF2 PDCD6IP CDT1 XRN2 DNM2 AGAP2 GAR1 PEX1 PPP1R8 MKI67 KHDRBS1 ANKS1A GTSE1 PKN1 RBM15B LRRC41 RPS6KA5 HDGFL2 ACAP1 SAMD1 UNC119 ATAT1 PAN3 CIZ1 EZH2 WDR44 ANLN MAP4K5 MIDEAS PPP1R10 C19orf47 SMC5 RSPRY1 ITCH ARHGAP45

Column: elife-95397-supp3.xlsx-Enrichment-intersections
Genes (16): APBB1IP CARMIL2 CDC27 AGAP2 HNRNPK BIRC6 NOLC1 BUD13 ABL2 PPP1CA ARHGAP17 CDT1 DDX42 ATAT1 G3BP1 ATXN2

Column: elife-95397-supp3.xlsx-Enrichment-Unnamed_10
Genes (21): DNMT1 CAPRIN1 CDT1 ATAT1 RBMX CDC27 MORF4L1 ARHGAP45 ARAP1 G3BP2 CEP170 CD2AP PPP1CB NUP153 ARHGAP17 G3BP1 BIRC6 KHDRBS1 HNRNPK DDX42 CIZ1

Column: elife-95397-supp3.xlsx-Enrichment-Unnamed_11
Genes (20): ATAT1 HDGFL2 HNRNPK RNPS1 RBM15 DNMT1 CDT1 CAPRIN1 G3BP1 PPP1R8 MDC1 G3BP2 ESPL1 POM121 EZH2 CEP170 PPP1CC CDC27 WIZ DNM2

Column: elife-95397-supp3.xlsx-Enrichment-Unnamed_12
Genes (23): RB1 PPP1R8 PRRC2C CDT1 DNMT1 G3BP1 CARMIL2 MAP2K7 HNRNPK GAS2L1 PPP1R12A KATNB1 ESPL1 G3BP2 KIF2C CEP170 KHDRBS1 RBMX ZC3H14 CD2AP MKI67 DNM2 POM121C

Column: elife-95397-supp3.xlsx-Enrichment-Unnamed_13
Genes (20): HNRNPK KIF2C CD2AP SRRM1 DNM2 EZH2 GAS2L1 PPP1CC RBBP6 PPP1R8 KATNB1 KHDRBS1 NCKIPSD HMGA1 RNPS1 MAP2K7 MKI67 ESPL1 PDS5A MORF4L1

Column: elife-95397-supp3.xlsx-Enrichment-Unnamed_14
Genes (20): SRRM2 NOLC1 SRRM1 PRC1 KATNB1 KIF2C G3BP1 RB1 MORC2 PRRC2C EZH2 RBM15 PPP1CC DNM2 SH3KBP1 PPP1CA MORF4L2 HNRNPK MKI67 MDC1

Column: elife-95397-supp3.xlsx-Enrichment-Unnamed_15
Genes (20): KATNB1 WIZ PRC1 NCKIPSD PHACTR4 HMGA1 G3BP2 PPP1CB PTK2B KIF2C PDS5A PPP1CC PPP1R12A SYNJ1 ZC3H14 RB1 MDC1 KHDRBS1 RNPS1 RBMX

Column: elife-95397-supp3.xlsx-Enrichment-Unnamed_16
Genes (20): PPP1CB SYNJ2 SUB1 PPP1CC PPP1R8 PDS5A NOLC1 MKI67 KATNB1 PTK2B SMCHD1 SYNJ1 RB1 NCKIPSD PRC1 TPX2 HNRNPK SRRM1 RNPS1 KIF2C

Column: elife-95397-supp3.xlsx-Enrichment-Unnamed_17
Genes (14): PPP1R12A KIF2C TPX2 PPP1CA SRRM2 PRC1 PTK2B MDC1 PPP1CC WIZ RBBP6 MAP2K7 RB1 WIPF1

Column: elife-95397-supp3.xlsx-Enrichment-Unnamed_18
Genes (12): SYNJ1 MKI67 RB1 TPX2 PPP1CA PPP1R12A RBBP6 MAP2K7 MORC2 ZC3H13 PPP1CB SMCHD1

Column: elife-95397-supp3.xlsx-Enrichment-Unnamed_19
Genes (11): PPP1CB ZC3H14 NOLC1 SUB1 PPP1CC PTK2B RBM15 RBMX MORC2 TPX2 PRC1

Column: elife-95397-supp3.xlsx-Enrichment-Unnamed_20
Genes (10): WIZ WIPF1 PPP1R12A PRC1 RNPS1 PDS5A WEE1 RB1 PPP1CC SH3KBP1

Column: elife-95397-supp3.xlsx-Enrichment-Unnamed_21
Genes (8): PPP1R12A SRRM2 PRC1 SYNJ1 RB1 WIZ TPX2 SBF1

Column: elife-95397-supp3.xlsx-Enrichment-Unnamed_22
Genes (6): RB1 PTK2B SYNJ1 SRRM1 TPX2 WEE1

Column: elife-95397-supp3.xlsx-Enrichment-Unnamed_23
Genes (6): SMCHD1 TPX2 WEE1 SYNJ2 SRRM2 SH3KBP1
